Source: Rummagene, which extracts columns of genes from supplementary tables. Genes are given as human symbols even where the study used another organism, and not in the table's order.

Genes (5): BAP1, CD274, TSC2, TP53, MTR
Column: 10.36401_JIPO-25-3.nxml-Table_1-First_CGP_Results_FoundationOne_CDx

Paper: PMC12080210
